Paper: PMC10212101
Source: Rummagene, which extracts columns of genes from supplementary tables. Genes are given as human symbols even where the study used another organism, and not in the table's order.

Column: pone.0285607.s010.docx-0-Gene
Caption: **S1 Table**  Human primer sequences used for real-time quantitative polymerase chain reaction.(DOCX)  Click here for additional data file
Genes (17): ACTA2, ACTB, CCL2, CTSS, CXCL12, CXCL8, FSHR, GAPDH, ICAM1, IL1B, IL6, MMP9, NOS2, RPLP0, TGFB1, TNF, VEGFA
